Paper: PMC5677509
Source: Rummagene, which extracts columns of genes from supplementary tables. Genes are given as human symbols even where the study used another organism, and not in the table's order.

Column: HEP4-1-886-s009.docx-0-Gene
Caption: Supporting Information  Click here for additional data file
Genes (6): AFP ALB GAPDH HNF4A POU5F1 SOX17
